Paper: PMC3290650
Gene lists read by software from the paper's tables and supplementary files (Rummagene). Names were converted to human gene symbols, whatever the organism studied; row order is not kept.

Column: 930.nxml--Human_orthologue
Caption: nematode an attractive model with which to study the function of NUP107 complex components (**Table 1**)  Overview of genes involved in this studyAurora BBUB3Cyclin B3NUF2MAD1MAD2ELYSMIS12NUP85NUP107NUP160NUP153NUP155NUP98NUP96NUP133SEH1NUP35NUP43BUBR1
Genes (14): AHCTF1, BUB1B, BUB3, MIS12, NUF2, NUP107, NUP133, NUP153, NUP155, NUP160, NUP35, NUP43, NUP85, NUP98
